Paper: PMC3514648
Source: Rummagene, which extracts columns of genes from supplementary tables. Genes are given as human symbols even where the study used another organism, and not in the table's order.

Column: v1.xml-Table_1-Symbol
Genes (32): ALX4, CDC20, CDK4, CDKN1A, CDKN1C, CRHR1, DAXX, EGR1, ERI1, GAS2L1, GAS6, H2AC18, H3C1, HDAC3, IGF2BP1, ILF3, KISS1, MAPK11, NAT10, NUMBL, OVCA2, PTEN, RASSF1, RTEL1, ST3GAL2, TP53AIP1, TP53I11, TP73, TRMT2B, TSNARE1, TSSC4, UVRAG
